Paper: PMC11836599
Source: Rummagene, which extracts columns of genes from supplementary tables. Genes are given as human symbols even where the study used another organism, and not in the table's order.

Column: mmr-31-04-13456.nxml-Table_I-Target_component
Genes (9): SOX9, LCN2, AK2, TFEB, POM121, LDHA, METTL16, YTHDF2, SHMT2
